Paper: PMC11986670
Gene lists read by software from the paper's tables and supplementary files (Rummagene). Names were converted to human gene symbols, whatever the organism studied; row order is not kept.

Column: CB-006-D4CB00266K-s002.csv--ID
Genes (110): BAX, HSDL1, BCORL1, LOC128706666, MORF4L1, PGRMC2, ITM2B, ATP6V0C, VAMP8, SGCB, TMEM35A, PLEKHF2, PSMB4, CHMP4A, ZNF428, MVD, SMIM8, KLHL27, ARL3, PHYH, MICOS10, MANF, GATAD2B, GRIPAP1, PAAF1, INSIG2, ZNF248, GABARAPL2, MRPL24, MRPS24, CBX1, MRPS33, PRDX5, JDP2, THOC7, GOT2, PDCL3, COX4I1, IGFBP2, PCNP, FOXO4, SELENOS, FKBP2, OCIAD2, ELOC, RPL7A, UGP2, MAGOH, SLC25A5, GNG8, UBE2C, ZWILCH, VEGFB, TAX1BP1, MKKS, VPS26A, MSRB2, CDADC1, ST20-MTHFS, TRIR, LSM3, FKBP3, FN3K, HIBCH, HNRNPM, CISD2, CDKN3, CCDC82, SMCO4, DPM3, RBM7, GPM6A, HYPK, VPS29, H3-3A, SPC25, PAIP2, HCFC2, NAA38, DNPH1, LOC114841035, NDUFA3, PNMA8B, MED4, MRPL33, UBE2V2, SVBP, SEC63, CHMP4B, TTLL1, PSMD4, STC2, IFT25, TCEAL2, PDIA6, HNRNPA2B1, NDRG3, RCHY1, DDIT4, SNRPA1, COPS6, SAMD1, HTRA2, ATP5PF, BRMS1L, CCDC28B, PDAP1, SELENOH, S100A11, HNRNPUL2

Column: CB-006-D4CB00266K-s002.csv--Gene
Genes (108): ZWILCH, MICOS10, SMIM8, PLEKHF2, RBM7, FN3K, MRPS24, MRPL33, CCDC28B, PRDX5, MED4, PNMA8B, BCORL1, MVD, GPM6A, TMEM35A, GNG8, FKBP2, HNRNPA2B1, FKBP3, MKKS, MRPS33, SNRPA1, MANF, HNRNPUL2, HIBCH, GOT2, MICOS10-NBL1, ZNF248, ATP5PF, ITM2B, PSMB4, HTRA2, HSDL1, HCFC2, GATAD2B, MSRB2, BAX, ZNF428, IFT25, CHMP4A, RCHY1, PDIA6, KLHL27, SEC63, DDIT4, LSM3, GABARAPL2, DPM3, PCNP, VPS26A, PGRMC2, VAMP8, CDADC1, INSIG2, SELENOH, CBX1, SMCO4, PDAP1, MRPL24, STC2, UGP2, PAAF1, ST20-MTHFS, SELENOS, UBE2C, PDCL3, VEGFB, IGFBP2, CHMP4B, H3-3A, SLC25A5, DNPH1, TCEAL2, JDP2, VPS29, MORF4L1, PAIP2, OCIAD2, CISD2, PHYH, RPL7A, GRIPAP1, ARL3, SAMD1, HYPK, ATP6V0C, TTLL1, PSMD4, HNRNPM, NDUFA3, ELOC, TAX1BP1, CCDC82, COX4I1, CDKN3, S100A11, SPC25, COPS6, UBE2V2, THOC7, NDRG3, FOXO4, SVBP, MAGOH, TRIR, BRMS1L, SGCB

Column: CB-006-D4CB00266K-s003.csv--NV1_RNA_list_competed_by_NV1_not_NV2_differentially_spliced
Genes (232): TLE1, HSDL1, RANBP1, RHOQ, DPY19L4, KIFAP3, RNF122, PSMD4, TGIF1, RAB1B, TLE4, PROX1, CASTOR2, KRAS, C2orf69, CENPA, PHF10, SLC4A8, RIMS3, SGCE, KDM4A, PRDX5, EIF2AK2, ELK1, TOP2A, CBY1, NDUFB2, TRIQK, RNPEPL1, PRR12, PPIG, IGSF9B, SNX7, CENPF, SETD1B, EMILIN1, TNRC18, MED18, GMFB, EYA1, NR2F1, ZNF607, TXNDC16, NOTCH2, ISL1, HINT3, DDX1, NDUFAF8, PBXIP1, GPR153, SLC25A42, NF2, MANF, ASPM, TM9SF3, DUSP6, SNX18, BBS12, NES, TOP2B, PIK3R1, DNER, PRKDC, GMCL1, TTLL1, RAB11FIP3, MXD4, SOCS7, ASB1, CDC42BPB, ZFHX4, DEGS1, UBXN2A, HGF, CCDC71, LNPEP, PALS1, AAMDC, MAP1A, NUB1, SYT4, NUMA1, PRKD3, PGAP1, PPP1R9B, ETNK1, NDE1, CMAS, TAOK1, MKI67, PALLD, SLC44A1, PM20D2, COL3A1, CDH2, DNAJC19, BEX2, DIPK1A, MSL1, BRD3, EHBP1L1, GPAM, SAP30L, ARMCX4, CDC50A, KDM4B, GAB1, SMARCA1, ZNF396, RO60, SEC11C, EP400, FBXO11, SUN2, EFNB3, LMNB2, GATAD2B, FOXK1, RAB40B, MTCL2, TNC, MED4, ATP7A, TSLIG3B, FBXL19, PMVK, HAND2, UBE2Q1, PCMT1, TLN1, ANKRD11, LHX9, JARID2, SPTBN1, GSK3B, PNKD, KAT14, PAM, HNRNPR, GSTP1, GXYLT1, PEX5, RNF170, ARNT2, ADCY6, PBRM1, NUDCD2, DENR, PIGW, TALDO1, ACVR2B, SKI, DPY19L1, BMAL1, PDCD4, CCPG1, CISD2, COL4A2, ARRDC4, NIPBL, HRK, PPP1R21, DLD, COQ8A, DCHS1, CLSTN1, BCL11A, CBX1, IFT54, PGRMC2, HOXC6, PLEC, CXADR, C7, MAP7D1, HNRNPA2B1, ABCA12, UNKL, SEPHS1, PAK2, ZBTB44, FAXDC2, RPS6KA6, CROT, MANEA, ZDHHC21, PLK1, FBN1, BORA, SPAST, VPS33A, KCNJ8, CYLD, SYPL1, DEPDC1, CCDC85C, SHROOM3, HNRNPM, PDGFRA, ILRUN, GPATCH11, SPTBN2, PHOX2B, DIAPH1, CNTN1, GPAT4, QPRT, WWC3, ZFYVE21, CELF5, CENPW, ZBTB41, GATA3, PLS1, ANKRD52, KIF14, PJA2, GPX4, HMGB3, IQGAP1, PLEKHA1, PDAP1, LONP1, PRX, CHCHD1, SPRY2, TXNIP, SEC63, COL4A1, RCAN1, OXSM, PIP4P2

Column: CB-006-D4CB00266K-s004.xlsx-NV2_competition_vs_B1-PAL_DSGs-gene_id; CB-006-D4CB00266K-s004.xlsx-NV2_competition_vs_B1-PAL_DSGs-gene_name
Genes (952): UTP14A, SIPA1L1, BTN3A1, GSE1, ATP2B4, ADD2, RB1, ZYX, DAG1, ADAMTS7, SRSF3, MAP3K3, STX17, DDX1, RAD23A, RTN1, UVSSA, ZNF638, PHTF1, CCNB1IP1, TTC7B, WWP1, TASOR2, FYN, DOT1L, NDUFB9, RIMS3, VASH1, PCED1A, LAMB1, KDM6A, BEGAIN, ROR2, KIF26A, C1QTNF6, SMARCA1, MVD, SEC62, BCAT1, ARMCX3, GGN, ZDHHC1, TXNRD3, CACNA2D1, GABRB3, APBA2, MFF, UBC, SLC39A11, NKAIN1, HMGCS1, EHHADH, PLD3, DNAJC13, SCN3A, STRIP1, WDR43, POGZ, SREBF2, SNAP23, NPLOC4, NSMCE1, MOSPD2, VCAN, MPHOSPH8, STRA6, SRGAP1, MFAP4, TANC2, PDS5A, DNM1, RAP1GDS1, AKAP8L, MYO9A, PALM, IQCH, NSG2, SAE1, STAC, USP42, LRRC20, ENOX1, PITPNB, DHX33, EXOSC10, DDX41, RILPL1, FOXK2, BRD4, MKLN1, THOP1, SRCIN1, CDC37L1, SETX, TMPO, MYT1L, PRRC2B, LRPPRC, KDM1A, MAP3K5, PAPSS1, UTP18, DIAPH3, MLH3, MRTO4, PXDN, ADAM17, KIF18B, SQSTM1, FHOD3, CENPE, GRHPR, MSRB2, IGFBP2, PGAP2, PPARD, NOL4, ALG5, VGLL4, IGF2, DPYSL5, TIA1, AFF3, ATP1B1, MRAS, PTGFRN, MCM2, RITA1, SLC7A6, TEAD1, TMEM175, WDR19, FAM168B, ZNF618, POMT2, RARS1, RRM2, CIBAR1, NAPG, ANK2, TEP1, CNOT1, PDHA1, NOVA1, NAA16, ZNF263, PSME4, PDE7A, SH2B2, SACS, NXT2, BSDC1, FANCC, PI4KA, FANCD2, NLN, TUBE1, DDX5, RARS2, KRT80, DPP9, ADGRB2, DMTF1, PPP2R5B, KIDINS220, FBL, NDFIP1, EZR, CYFIP1, FAM193A, SLC38A10, CLASP1, TMEM179, SMARCA4, FGFR1, BCL7A, COPS5, EPHX2, ADGRB3, ASTN2, NRXN1, TLK2, VARS1, DACH1, LYN, ZNF320, CA11, GATA4, MRPS35, ZMIZ1, SURF1, MAT2B, RRP1B, WDR35, KMT5B, CHN1, GGT5, ACAP3, LRRN3, REPS1, CYB561, CPLX2, SHC2, ABCD1, PCBP3, PRRC2A, CNTFR, GNG8, ESRRG, ASPM, KCNH2, CLNS1A, FNDC3A, THSD7A, MARCHF8, TARS3, FIRRM, GLIPR2, TENT2, CDCA8, KIF1B, PUS7, NEBL, MTAP, GNPNAT1, SPDL1, MED13, ANKEF1, CHRM3, MTF2, SETD9, FASN, ATP11A, MNT, RTL1, RFC4, COG3, GSDME, RBP1, ZZEF1, KCNQ5, RPN1, NDUFAF7, LARP7, GNAI2, RPL7, BCAS2, TTLL7, FNIP1, SLC8A1, PTGES3, ATP11B, SEMA3A, AP2A2, STRN, MRPL9, GFM1, TAGLN3, WTAP, ATP6V0A2, GPR153, PIKFYVE, CHORDC1, PFKP, NREP, LRRC8A, DLG4, APH1B, ASIC1, ERCC5, TBC1D16, EIF5, CADM1, SCO1, PIGQ, RIMBP2, NELL2, GLT8D1, MPHOSPH9, IL20RA, TOMM20, NMRAL1, MTMR7, KIAA1614, MICAL1, ANGPTL2, ROBO2, PCBP4, LANCL1, ABCA3, DMXL1, FCHO2, MAPT, NAV2, SMPD4, TMEM68, STAG1, ANKRD50, CHAF1A, AADAT, SAFB, HNRNPH1, UBN2, SERINC2, PLCD4, HMGCL, VTA1, CCDC40, USP40, FRMD4A, ZC3H7B, TMEM165, FAM234A, MPV17, TRAPPC2L, SHD, UBR3, ATP13A3, DST, MTHFD1L, CASD1, UBAP2L, SPARC, ACTR6, AP1M1, UBXN8, ZBTB34, YPEL5, AKAP13, RETREG3, TMF1, UTP4, CTTN, NCOR1, DENND5A, HSD17B7, HID1, RB1CC1, BABAM2, SLC25A22, C7, RANBP2, LRP3, RAMP1, TFRC, ALDH7A1, SREK1, TRAPPC10, ARHGEF2, SMG7, CAMK2B, MICU3, TASOR, AKAP10, WDFY2, SASS6, EBAG9, GULP1, FUZ, PRMT3, PSMD13, MEX3C, PTPN18, MYH9, SPG11, TTC3, RELN, INO80E, MCFD2, TRMU, MACROH2A2, TSC2, TECTA, TES, RCBTB2, SMARCAD1, UBE2O, IWS1, FKBP3, PRELID3A, PLEKHA6, CWC22, ACAT2, PPP1R10, RBBP7, CBX1, EP400, DLGAP4, STXBP1, USP5, FGFR1OP2, IGSF3, NBEA, PLEKHG2, CEP164, RIMS2, FSCN1, HACE1, SNX19, ADAM10, PDCD4, RUNX1T1, INTS1, RBM39, SLC29A4, SLC25A29, GPRIN1, EIF2AK4, ZSWIM4, NUP153, SNX16, GTPBP4, EED, GAL, CBFA2T2, MPDZ, SLIT3, ADRM1, NFKB1, RPRD2, CLIP4, MSL1, LRPAP1, HTT, POP4, PLEKHA5, UBE2V1, NDC1, LRRC42, TBL1XR1, DNAJC7, VPS13D, DROSHA, JADE1, ULK1, C8orf88, INPP5F, TMEM51, ZNF423, RAP1GAP2, DCX, FUS, SRSF4, ELAVL4, ZNF668, TACC2, EVL, DDX50, CARHSP1, KIF15, CYGB, TRIP12, DOP1B, PXDNL, CLINT1, RNF4, DCLK1, USP3, TET3, ZZZ3, DBNDD1, CNOT4, USP39, FAM222A, RCC1, USP8, ADCY1, WARS1, LARS2, DBH, SOS2, KCTD15, MAD2L2, GRK5, ARL14EP, TPD52L2, RXRB, PALLD, DGCR8, DENND1A, DVL3, RCOR2, NUDT1, TIAM1, DLG5, ARMH3, GRAMD1A, C9orf78, SRSF10, CAMK2N1, ODR4, SPATA6L, MYB, LIMCH1, ARL1, HLTF, TNIK, ARHGEF10L, LMTK2, PRKDC, XPNPEP1, PSMA4, RCOR3, ACTN1, MRTFB, TCAIM, NELL1, NADK2, IQCE, POC5, MAIP1, CNTN1, EDEM3, TIMMDC1, CCDC85C, TCF12, DDC, ANAPC5, GNL2, FOXM1, ATXN1, REC8, SPEG, MEAF6, WASHC5, TPT1, MDN1, ST7L, ZNF682, PHC3, CENPV, SMAP1, SMAD5, ATMIN, RPA1, PRKCE, ARL3, KIF3B, SCAF8, PARN, RTN3, CCDC150, TBC1D5, WWC2, ING3, SRPK1, PRPF39, ANGEL2, GRIK2, SSBP4, MMS19, KDSR, KIF16B, PNISR, SEC24A, ORC3, NUP107, IP6K2, HPS3, ANKRD13D, ASCC3, BRD2, TTC12, SLC7A5, TAF2, SRI, RBM5, RBL2, NUP98, WDTC1, ACAP2, BBS9, ADSS2, TNFRSF10B, GRAMD1B, XPR1, CDK8, KATNBL1, ATP8A1, RALBP1, ELMO2, MARCHF7, HDAC9, ERMARD, RET, WDR11, PRRT4, DDX24, ADAMTS3, CNTNAP5, ELMO1, PPP1R9A, GPR161, NIBAN2, DGUOK, KLC2, CDH24, GMDS, AFAP1, MAP2, PHRF1, SEC14L2, DLK1, SUSD2, CLK1, PHF7, NCBP1, GNG2, CHGB, UTP6, RAPGEF5, FZD6, GOLT1B, FAM163B, SLC38A2, NUP58, CCSER1, PPHLN1, ARHGAP12, TBL1X, PPRC1, EGFR, CCDC117, ARK2C, CAND1, TIAL1, SNRNP70, AGL, TTYH3, FDPS, ANKRD13C, PRTG, KMT2B, PAX5, ARHGAP10, PRPSAP1, TMEM132A, CDR2L, RETREG2, ACAD10, MSI2, MGAT5, ZNF277, PCID2, NPC1, CSE1L, DECR1, PCNX2, SLC44A3, ATP2C1, CHD8, PHF19, SPAG9, TP53INP1, CHD9, BCR, HSPA12A, MKRN1, PLCB4, KLF13, CDK10, SLC18A1, TMEM63C, EXOSC8, FNBP1, CCNF, PODXL2, FAXDC2, FGD4, SYN2, ME2, CRMP1, GALNT18, PCLO, LRBA, BTBD2, UGT8, PCF11, TOP1, RUVBL2, DYNC2LI1, MPRIP, DCAF1, ARHGAP1, SLC35F2, GPC6, EPAS1, TLN2, ZNF26, GTPBP10, CHAMP1, NGLY1, CACNG4, CFAP20DC, ZMAT1, IDH1, ZFYVE21, VCP, SSBP3, PRIM2, ACACA, UBE2Q1, ZSWIM7, SLC19A1, PDE6B, PARPBP, ME1, IPO8, DERA, MAP6, OPTN, LRIG2, ZC3HAV1, CALD1, SORCS1, UNC5B, KCNQ2, RRM1, FAM47E, CARS2, CDC27, RPS6KA2, CHMP2B, SRSF8, ASS1, PWWP3A, MYRIP, CUL5, PCM1, SENP6, GPATCH2L, GCFC2, VTI1B, SNRNP200, CEP41, EIF4EBP1, NIPSNAP1, ADAMTSL2, MEIS2, ANKRD13B, PITPNC1, HSD11B1L, DCTN3, LRCH2, HERC1, TPRA1, TIAM2, EIF3M, PTPRU, ADAMTS9, AHCTF1, IFT122, PFKFB3, ING5, XRN1, NDUFA12, IPO11, ADAM12, MCF2L, ARHGAP32, SHISA5, LCMT1, SH3PXD2B, TSPAN18, KMT2A, MAST1, ACADVL, DMTN, ASPH, UTP15, ITPK1, EDRF1, SAMD4A, EMSY, ROBO1, GRIA2, PCK2, IGSF9B, TSKU, CHEK2, MZF1, MSI1, BAIAP2, PTK2B, CBX2, HMGB1, SETD4, ST8SIA2, LUC7L, JPT1, DBN1, TMEM214, EXOC7, IFT20, MCM6, STRN4, TTC21B, DNTTIP1, LZTS1, ADAMTS19, ZNF689, TRAF3, DNMT3B, APLP2, CHIC2, FBXL7, HAUS1, GRN, CTPS1, CCDC6, MKS1, WDR4, KCNH7, DNAJC27, EML4, CHRAC1, SSBP2, PTPN12, RABGAP1L, COPB2, BLTP1, HK2, RACGAP1, D2HGDH, CPNE2, MCC, CHCHD3, LSS, MIOS, COMMD9, NCS1, SLC2A1, GPT2, FARP1, STX1A, CACNA2D2, SF3A2, BRD8, SUN1, TMEM108, AP3M1, TIMP3, SLC1A5, SYNPO, ANKRD18B, GPD2, QPRT, TNS1, PLEKHG5, FAM13B, ANXA4, SLC4A2, DHX30, FRAS1, EPC2, CLK4, LSM6, NECTIN1, FAM228B, CPE, USO1, CHRNA3, WASHC4, KLHDC8B, ICA1, OSER1, TRIM36, KIAA1191, TOB1, SORBS2, NCKAP5L, LRRC41, AGO3, PRKCA, GRM8, SVIL, SLC25A17, DAPK1, NFS1, UBR4, POLR2C, LTBP1, CREBBP, WDR37, TRMT1, TMEM179B, BBIP1, SETDB2, FBXO7, SEPTIN6, INTS9, STK10, UROS, RALGDS, ZNF532, MLLT10, GSTA4, SMCHD1, USP12, CAPN5, LAMA5, SRRM2, E2F2, ARHGEF25, SMN2, AGAP1, SGF29, POLA1, SNX13, KIAA1217, ALK, ATP2B3, DIDO1, R3HDM1, NCAM1, CDC42BPA, NUP88, RPS24, KNL1, FAM120B, SPTBN2, EEFSEC, DHCR24, LUC7L2, CDC42SE1, LGALS3BP, PBRM1, SEPTIN9, CYP2R1, ABLIM1, ELP5, MEIS3, NELFCD, VAT1L, CAB39, CSNK1D, GABPB1, INTS10, FERRY3, CNTRL, DCAKD, LMTK1, AXIN1, PIAS1, INSIG2, NCOR2, PRDX4, CHGA, MAPK8IP3, CNTN4, RUFY1, DYNC2H1
